Paper: PMC10036342
Source: Rummagene, which extracts columns of genes from supplementary tables. Genes are given as human symbols even where the study used another organism, and not in the table's order.

Column: Table_1.docx-0-ACTG1
Caption: Click here for additional data file
Genes (13): CDKN2C TNFRSF21 BRCA2 MKI67 ZFHX4 FGFR3 RUNX1 CYLD PCDH10 EP300 PTEN IRF4 KRAS

Column: Table_1.docx-0-AKT1
Caption: Click here for additional data file
Genes (11): RUNX3 JAK1 PIK3CA DDB1 FOXO1 CARD11 LRP1B PTPN1 ERN1 CRBN TP53

Column: Table_1.docx-0-ALK
Caption: Click here for additional data file
Genes (12): CSF3R DIS3 TENT5C JAK2 GFI1 MYC CCND1 PRDM1 LTB SOCS3 TRAF2 RASA2

Column: Table_1.docx-0-ATM
Caption: Click here for additional data file
Genes (12): DNMT3A CCND3 GNAQ CUL4A KDM6A RB1 MAF MYD88 PRKD2 TRAF3 FAT1 SP140

Column: Table_1.docx-0-BIRC2
Caption: Click here for additional data file
Genes (12): RIPK1 FAT3 VCAN MAFB CDK4 NFKB2 H1-4 PSMB5 EGFR CUL4B STAT3 KIT

Column: Table_1.docx-0-BIRC3
Caption: Click here for additional data file
Genes (12): ROBO1 EGR1 MAX CUX1 KLHL6 NSD2 SUZ12 NR3C1 FAT4 CDKN1B IKZF1 PSMB9

Column: Table_1.docx-0-BRAF
Caption: Click here for additional data file
Genes (12): KMT2D CDKN2A MDM2 CXCR4 EML4 NRAS TET2 PSMG2 IKZF3 ROBO2 FBXW7 XBP1
